Gene lists read by software from the paper's tables and supplementary files (Rummagene). Names were converted to human gene symbols, whatever the organism studied; row order is not kept.

Genes (11): SERPINE1, HGF, SART1, STAT3, SPARC, MBD2, ACP5, SERPINH1, SOD2, SRPX2, CCN2
Column: pharmaceutics-14-00813.nxml--Target_Gene
Caption: applications of these three gene therapeutic delivery systems in the treatment of pulmonary fibrosis (**Table 1**)  Publications on non-viral gene vectors for pulmonary fibrosisSOD2HGFSPARCpsTNFR-ICTGFAR or CTGFHSP47MMP3, CCL12, HIF1ASPARC, CCR2, SMAD3PAI-1MBD2SART1SRPX2RUNX1 or Gli1ACP5STAT3

Paper: PMC9027953
